Paper: PMC13561468
Source: Rummagene, which extracts columns of genes from supplementary tables. Genes are given as human symbols even where the study used another organism, and not in the table's order.

Column: v1.xml-Table_2-Gene_symbol
Genes (7): C8B, FGA, PSG4, PSG9, SHBG, SORCS1, TUBGCP4
